Paper: PMC8249521
Source: Rummagene, which extracts columns of genes from supplementary tables. Genes are given as human symbols even where the study used another organism, and not in the table's order.

Column: 41598_2021_93128_MOESM4_ESM.xlsx-l_WikiPathways_of_DEGs_alone-Genes_d1vsd0
Caption: sensitivity which remains steady at day 30 PI and beyond (Fig. 4a, Supplementary Table **S9**)  Supplementary Information 4
Genes (9): IRF7, CD74, TAP1, STAT1, DTX3L, MYH1, EIF2AK2, PTGIR, UBA7
